Gene lists read by software from the paper's tables and supplementary files (Rummagene). Names were converted to human gene symbols, whatever the organism studied; row order is not kept.

Genes (8): SAT1 ACTB OAZ1 RPS9 S100P DUSP1 GAPDH H3-3A
Column: v1.xml-Table_2-Unnamed_0

Paper: PMC4930722
